Gene lists read by software from the paper's tables and supplementary files (Rummagene). Names were converted to human gene symbols, whatever the organism studied; row order is not kept.

Genes (26): PDE1B PDE10A HMGCS2 CD74 PDE8B RGS9 CHRM4 SLC17A6 CTSL SLC5A7 CCL2 GRK5 CAMK4 PDE7B GNAL RIGI DRD2 GNG7 DRD3 PPP1R1B DRD1 ATP6V1C2 GABRA4 SLC32A1 ADCY5 GAD2
Column: genes-13-00814.nxml--Gene
Caption: enriched at a FDR-adjusted p-value < 0.05 and |NES| > 1.5 are listed in **Table 2**  Log2 (fold change) and False Discovery Rate-adjusted p-value (FDR) of genes in the hippocampus that presented at least one significant (FDR p-value < 0.05 and a |log2 (fold change between pig groups)| > 1.2) interaction or main effect of weaning (W), maternal immune activation (M), and sex (S) in the pathways enriched at a FDR-adjusted p-value < 0.05 and a normalized enrichment score |NES| > 1.5FDRMetabolic pathwayATP6V1C2HMGCS2Nervous system pathwayADCY5CAMK4CHRM4DRD1DRD2DRD3GABRA4GAD2GNALGNG7GRK5PDE10APDE1BPDE7BPDE8BPPP1R1BRGS9SLC17A6SLC32A1SLC5A7Immune system pathwayCCL2CD74CTSLDDX58SLA-5SLA-DMASLA-DQA1SLA-DQB1SLA-DRASLA-DRB1

Paper: PMC9141200
